Paper: PMC11661849
Source: Rummagene, which extracts columns of genes from supplementary tables. Genes are given as human symbols even where the study used another organism, and not in the table's order.

Column: v1.xml-Table_2-NAME
Genes (15): CNR1, CREB1, CRH, CRHR1, CRHR2, DRD4, GAD2, GRIN1, HTR1A, HTR1B, HTR2A, HTR3A, MAOA, PDE1A, SST
